Gene lists read by software from the paper's tables and supplementary files (Rummagene). Names were converted to human gene symbols, whatever the organism studied; row order is not kept.

Genes (7): ALAS1 HAO1 LDHA PCSK9 PKN3 PLK1 TTR
Column: pharmaceutics-15-00153.nxml--Target
Caption: for the treatment of a variety of diseases, including solid tumors, as demonstrated in **Table 1**  siRNA therapeutics in different stages of clinical trialsTTRALAS1HAO1PCSK9LDHAATPKN3PLK1G12D mutated KRASVEGF, KSP

Paper: PMC9861964
